Source: Rummagene, which extracts columns of genes from supplementary tables. Genes are given as human symbols even where the study used another organism, and not in the table's order.

Genes (73): MAFA DHX58 OAS1 TNFSF13B ITGAE DNAJA1 PARP9 SP110 EIF2AK2 HELZ2 NT5C3A LAP3 SAMD9L RIGI TRIM22 XAF1 IRF7 MID1 RNF213 RAB8A IFI27 SAMD9 IRF9 PARP12 OASL IFITM3 ISG15 IFIT5 OAS3 IFIH1 LGALS3BP TRIM21 GLTP NCOA7 TOR1B LY6E IFITM2 GCNT2 FBXW11 RPL10L PHF11 RSAD2 GMPR CERK SCO2 IFI44 CMPK2 STAT1 SIGLEC1 TRIM5 MX1 MX2 NGRN IFIT3 SH3PXD2A HERC5 IFI6 IFIT2 IFIT1 EPSTI1 TRIM26 PGM1 DTX3L TXNDC12 HERC6 CCL8 DYSF ANO6 DDX60 RTP4 IFI35 OAS2 IFITM1
Column: 12885_2018_5140_MOESM1_ESM.xlsx-Sheet1-Unnamed_3
Caption: between the different macrophage signatures and clinical outcome in lung cancer. The dataset GSE 3**1**  Table S1. Gene signatures of relevant macrophage modules. Gene signatures for macrophages from the study by Xue et al (Reference [28]) were used. This table shows the gene signatures of the most relevant macrophage modules for this study (module number 7, 9, 10, 11, 22, 28, 36, 39, 42, 49). (XLSX 29 kb)

Genes (75): COL22A1 SERPINH1 CRABP2 RTL8A AHCYL1 LARP1 ZNF598 RASSF2 UBE2E3 HSPA1B TNFSF14 MAP3K8 H3-3A SPTAN1 ZNF511 DEGS1 HEBP2 BCL2L13 SRF PSAT1 TRIB3 CPNE8 GNG2 SATB1 CNKSR3 DKK2 ASNS BNIP2 PHGDH CPNE6 SLC28A3 AARS1 CAMP SORL1 SLC25A44 CEMIP2 UBE4B YARS1 ADM2 CARS1 TARS1 GALNT11 CEBPG CBX1 RNMT CD300C HDAC1 TSPAN9 SLC30A3 MIDN RNPS1 WDFY1 SLC1A5 COMMD7 ITGA5 DAG1 RHBDD1 DNAJB1 CSF1 VWA8 SLC44A2 GPR183 EBAG9 SERPINE1 JMJD1C CLCNKA PPME1 AXIN1 MTHFD2 EHD4 FBXO33 GM2A SUGP2 HSPA1A SLCO4A1
Column: 12885_2018_5140_MOESM1_ESM.xlsx-Sheet1-Unnamed_4

Genes (127): TRAPPC6B TMEM59 CUL4B RPSA RPL13A SETD1B MDP1 EIF3L BTF3 SERGEF ZSCAN32 NT5C2 STOX2 NDUFA12 ATP5PO UBE2I TCF3 TIMM17B RPL8 RPL19 TMEM138 GPATCH2 RPL27 ELMOD2 FAU EIF3D RPL9 RPS9 RPL12 FOLH1 ACTR1B ZNF518B DPM3 RPS3 SGK3 COX5B NMT2 RPS6KA5 MAP7D1 ATP5MC2 LYRM4 SLC35B3 ISY1 RPS14 NME1-NME2 ATF6 RPS5 TMEM87A NGDN NOAZFP PPP2R5C CLNS1A COX7C BCL7B ABHD6 FTL RPS11 NHLRC2 THYN1 RAB11FIP2 NSA2 SDHA YBX3 RPLP1 STN1 VIRMA MRPS21 DYM RPL30 PRDM4 AGBL5 CNEP1R1 CHEK2 HSD17B8 RPS25 RPS2 SCNM1 TMEM50A GPI ZC3H18 EEF1G RPL36AL MED4 RPS6 ZC3H14 AGO3 RPS4X MICU2 FAM114A2 PRDX2 EIF3F SIPA1L2 E2F3 SLC25A26 DPP8 RPS18 MRPL11 RPL4 TTPAL PPIE ZNF75D RPL37A SLC25A38 TMEM18 TDRD7 RPS12 DDT UQCRH EEF1A1 NELFE ITGB1 RPLP0 GIT2 SPRYD3 DAP3 PAIP1 RRAGA MRPS24 EIF4B UTP14C PDE6D SMU1 RPL36 RPL27A RAB33B EIF3M RPL24
Column: 12885_2018_5140_MOESM1_ESM.xlsx-Sheet1-Unnamed_5

Genes (165): LRP10 STARD8 CCDC25 PABPC4 RGS10 USF1 CYB5D2 CPAP GRIN1 PKP4 C5 POLR1D ZNF33A PNN SHTN1 CDC16 RPS13 ITGA3 IGF2BP2 RPS3A RABL2B PTPN9 PSENEN NONO MRPL10 TAGAP ABCC1 SUMF2 RPS27 RPS29 NSA2 CPSF1 CCNG1 CRYBB2 ATOSB ABCB7 RPL7A CYB561A3 RIPK3 ZNF513 CEP63 RPLP2 RPL15 ABHD4 RPL31 HNRNPH2 PLA2G7 RPL13 SCMH1 PHF19 RPS16 HAUS4 RPL21 GTPBP6 RPL38 TIMM22 RPL22 RPS28 DUSP28 ALDH9A1 PAX7 RWDD1 COMMD6 RPL3 AMY2B DCDC1 STAM2 EDEM2 EIF2S3 MTR RPL32 RPS20 GMPR2 RPS10 SLC4A7 TPM4 RPL6 RPL18 FAM117B RPL5 UBA52 DYNC2I1 ENTREP3 IKZF1 RPS24 FBXW2 RNASET2 CYB561 EEF1B2 EIF6 COX4I1 MED14 RPS15A HNRNPC PELI3 CTSL TM9SF1 HIGD2A NDUFS7 RPS15 NKIRAS2 DNAI2 TRERF1 RPL35A IL7R RPS17 RACK1 INTS10 EIF3E TMEM42 TOMM7 RPL7 AP5Z1 POLR1E GSTCD RPS19 RAB22A SELENOW RILPL1 RPL11 AMY2A RPL41 ING2 ZC3HAV1 ATP23 ZBTB7B TOMM20 KYAT1 AKTIP ACOT9 DENND6B RPL35 ZNF586 REV3L RPL17 SH2B3 RANBP9 MON1B SNX19 LGTN FAHD2B RPL39 EIF3H DDA1 ZNF707 RPS27A RPL18A MKKS ABHD14B RNF123 MYO1C OXA1L RPL23 COG2 CCNB1IP1 P2RY13 RPUSD4 NACA EEF2 RRAS2 EIF2AK1 IDS FXYD5 PPP1R3F CCDC15
Column: 12885_2018_5140_MOESM1_ESM.xlsx-Sheet1-Unnamed_6

Genes (95): POLR2L EXO1 PLK1 MCM4 GINS2 PCNA CENPE MTFR2 BMAL1 SMC4 KIF11 UHRF1 UBE2C FUT8 GINS3 STEAP1 NCAPG2 HMMR PRIM1 OIP5 LTA4H MAD2L1 HS3ST1 SLC45A3 TRIP13 STMN1 DNAJC9 MCM7 HTRA1 MCM10 POLE2 NME7 SGO2 CEP152 FBXO5 PTTG1 CCNA2 PFKM ZDHHC16 MORN2 MCM3 CCNE2 CCNB2 CCNF MELK KIFC1 CEP55 MCM5 FEN1 TMEM119 TYMS CENPK AURKA ME2 EPHB2 MCM6 E2F2 BARD1 UNG RPS6KA3 NUSAP1 CDC45 CDCA8 POC1A LITAF RFC5 TOP2A CCL2 ICMT ATAD2 SMC2 NBL1 RFC3 TMEM106C POLQ OLFM1 CDCA5 SPA17 RBL1 CCNE1 RAD51AP1 STIL HLX CDCA7 PLK4 CDC20 KNTC1 AURKB RFC4 MCM2 GPSM2 SPDL1 CHEK1 TIMELESS TK1
Column: 12885_2018_5140_MOESM1_ESM.xlsx-Sheet1-Unnamed_7

Genes (48): ALOX15B ITGA4 ECT2 HINT1 COMMD8 LPGAT1 AMY1B ATF5 AMY1A GALNT1 ACTG1 CAP1 YWHAH YWHAB CD38 AMY1C DOCK10 RAB7B ACTB ENY2 LRRC8C ZBED4 STOM PFKFB4 TNFAIP2 WDR1 EEIG2 CLCN7 TMEM14B DSE OTULIN HAX1 FAM20A AP3B1 RAB11A CYRIB GYPC PDCL3 RAB20 GNB1 VMA22 CFL1 ADGRA2 CLN8 BFAR C1S COMMD10 COPS4
Column: 12885_2018_5140_MOESM1_ESM.xlsx-Sheet1-Unnamed_8

Genes (69): XPNPEP3 GDPD1 CATSPER2 FCGR1A PPID DHX32 SSU72 PIK3C3 ZNF394 XRCC2 GGA1 ARL16 TSPAN14 CCND3 HVCN1 LMOD3 TMEM17 PDGFB FCAR ERAP2 TNFSF15 AFMID NDUFV3 YRDC TDRD1 EXO5 PSMD12 PTGR2 ZNF483 MBTD1 SHROOM4 TDP1 PPM1K CARD6 FMC1 TRIM13 ZMAT3 ARFIP1 GRIPAP1 METTL21A ZNF682 DUSP19 ZNF14 SNAPC5 MYO3B HSD17B7 ARHGEF3 HNRNPU INPP5E ZNF549 EID2B CHRNA5 SLC39A11 STAC FKBP14 KCNH6 CFAP74 SEMA3E STX6 SLC24A4 XTBD1 BLOC1S6 GSDMA DDX51 MINDY1 TMEM121B CCBE1 ZNF69 LRRFIP1
Column: 12885_2018_5140_MOESM1_ESM.xlsx-Sheet1-Unnamed_9

Genes (137): SPRY2 RPGRIP1 FBP1 MAST3 MTFP1 WDR55 ZBTB9 PAM16 CPQ SLC9A9 ST6GALNAC4 RBL2 DCSTAMP ZNF804A ENO1 CCDC18 DUSP14 LIN7A GAB3 PSMA5 WWC3 DONSON RCSD1 VIPR1 TMEM97 CHST14 ZBED1 ZNF689 CCND1 CAB39 ENDOD1 CMAS INPPL1 FLNB ATP6V0A2 GTF2H3 FADD KHDRBS3 SH3GLB2 SSH2 TNS1 HELZ DBNDD2 RUFY1 HSD11B1 TMEM45B ABCA7 METTL1 GRPEL2 ZDHHC14 KDELR2 ADHFE1 SPP1 HSPA9 HSF2 IFFO1 EGLN2 FMO5 EPRS1 MGST1 ELANE RABGGTB P4HA2 ACTR1A MEFV CIDEB SH3KBP1 PHLDA3 XPO5 ANAPC10 DLAT CKS1B SMARCC2 PDHX UGGT2 GAL NUP188 UCK2 SLC7A1 ZBTB4 ALDH1A2 MVB12B MTRF1 UBA5 HNRNPUL1 PPFIBP2 BTD WDR91 TPRG1L SMARCD3 COL8A2 AGO4 SLC5A6 VENTX TXNIP TSPAN4 NEK6 NHERF1 USO1 CD99L2 FBXO15 MATK MCU FGR DNAJA3 SLC16A5 MYOZ1 AGTPBP1 MTCH1 IGFBP4 SLC46A3 RBM4B ZNF319 DUSP22 DAGLB ZNF564 PTPN7 SIPA1 NXPE3 ZFP36 BMF XPNPEP1 NDST2 SPR APOO ATXN2 KCNN4 HABP4 OGFOD1 IARS1 IKBKB MYOF TBC1D15 FANCE RASAL3 GOT1 GABBR1
Column: 12885_2018_5140_MOESM1_ESM.xlsx-Sheet1-Unnamed_10

Genes (153): MAFF LYL1 ARHGAP4 NUCB1 TRAPPC1 GPR34 NMT1 MPZL2 FCRLB TLR5 ENTR1 MVB12A HOMER3 SORBS3 TLR4 MFNG SPAG11A ARMCX1 SLC35E1 LILRB5 GAS7 PGAP3 WDR70 CD163L1 ASRGL1 HOXD12 LY86 MYO7A ERO1A BLVRB TMEM150A LRRC45 IQCK CEP85 IQGAP2 MED16 LGALS8 MAFB CLDN12 SLC2A8 NPL FMNL3 MS4A4A TRIM24 PACSIN2 HMOX1 GRAMD4 PRUNE2 EPHX1 WDR13 CDC5L KLHDC8B DISP1 FCGRT PABIR2 DAB2 SLC37A4 GRN GNPDA1 MPP1 DOK7 ANKRD28 GLB1 SPIDR CFH TGFBR2 RNF130 CALM3 CCDC106 POLR3GL MS4A6E ERP29 DGCR6 TMEM131 PFKFB2 UBQLN1 STAB1 SHMT1 MSC GORAB ANTXR1 CHMP6 OPTN CMTM1 CR1 PIK3R2 MYO5A SDS RAB3IL1 SELENOP AIF1 STK40 ZNF503 RARRES1 TVP23B TSPAN15 CD59 MAP2K4 MED20 PI4KA CENPB CTSK NMRAL1 SUMF1 PCCA AP1B1 ZFYVE26 NAA35 CLTA SUSD1 CHMP5 IGFBP7 PEPD ADORA3 ARFGEF1 TRAPPC5 LONRF1 DOCK8 PINK1 HDAC4 HS3ST2 FUCA1 PTDSS2 KCNJ8 CFD ZNF185 STRN3 TPP1 TPD52L2 LGMN PCDHGB4 DNAJC8 SNX11 DIS3L DOK2 ANKFY1 NDP FOLR2 PTPRE SLC61A1 UBAC1 TMEM86A TCN2 NUDT14 GPR68 SLC25A29 CLEC7A GPS1 NCKAP1L HK2 CDC25B HSDL2 ABCC5
Column: 12885_2018_5140_MOESM1_ESM.xlsx-Sheet1-Unnamed_11

Genes (19): EID2 KIAA0232 CHURC1 LSM6 EIF1AY CABLES2 KREMEN1 CLEC2B SNX13 SETD4 CCDC66 RPS4Y1 UBE3B UEVLD ZNF468 PDK1 STRIP1 APCS RAD9A
Column: 12885_2018_5140_MOESM1_ESM.xlsx-Sheet1-Unnamed_12

Paper: PMC6288964
